Paper: PMC8518250
Source: Rummagene, which extracts columns of genes from supplementary tables. Genes are given as human symbols even where the study used another organism, and not in the table's order.

Column: 12916_2021_Article_2085.nxml--Unnamed_0
Caption: analyzed in mouse and human macrophages by qRT-PCR to further verify this finding (Table **3**)  The expression of TLR1-9 in RAW264.7, U937, and THP-1 cellsTLR1TLR2TLR3TLR4TLR5TLR6TLR7TLR8TLR9
Genes (9): TLR2, TLR6, TLR1, TLR8, TLR4, TLR5, TLR7, TLR3, TLR9
